Paper: PMC9929188
Gene lists read by software from the paper's tables and supplementary files (Rummagene). Names were converted to human gene symbols, whatever the organism studied; row order is not kept.

Column: DataSheet_2.xlsx-Sheet1-genes
Caption: clusters displayed predominant enrichment of pro-inflammatory mediators like IL1A, IL1B, CXCL8, and TNF ( **Supplementary Table S2**)  The DEGs that were identified for lineage progression from regulatory macrophage toward OS related macrophage  Click here for additional data file
Genes (601): SERPINB9, SOCS3, RNF168, DDX60L, RPL35, JUNB, SLC11A1, PLD3, SLC7A11, ERF, SRC, CTCF, TSC22D3, TNIP3, ZNF697, SREBF2, LRRC8D, SLC2A6, LRRC75A, OLR1, VEGFA, RPS15, CCDC71L, LEPROT, IL1R1, KLF16, GBP2, PPP2R5A, ZBTB2, SNX5, RNASE2, BCOR, CHMP4B, RAB11FIP1, SYAP1, MAP4K4, MAP3K20, TMEM170B, SH2D3C, HSPA1B, PDIA6, SF3B2, MAFF, EGR2, CLEC5A, HNRNPDL, CRADD, CYB5D1, SGK1, GPR132, NOP53, IL4R, ALAS1, TIMP1, GSDMD, ASPH, DUSP2, EREG, RPL28, MS4A3, CD300E, CDC42SE2, SERPINA1, NOP14, ETS2, HYCC2, NAF1, JARID2, EIF1B, P4HB, ATP2B1, MT-CO3, SIPA1, PIK3R5, AMPD3, MT-CO2, TMEM176B, DEFA3, HBD, SKIL, PELI1, GPAT3, CARD16, DDAH2, PTX3, CBX4, COXFA4L3, CITED4, FPR1, STK40, ITGAV, ZFP36L1, DNTTIP2, HIVEP1, TUBA1B, USP1, SERPINB10, LIMS1, OR2B11, RASGRP3, APOBEC3A, LARP1, THAP2, POLR1F, CTSB, OSM, HBA1, PLEK, HNRNPA2B1, LCP2, EAF2, CXCL8, RTCB, ZYX, CD163, GK, PPIF, CEP63, SDCBP, ELK3, USP12, TMEM52B, CEBPD, MNDA, FGR, RAB7A, NSMAF, PSAP, GTF2B, HBB, SPAG9, PPARG, GPR84, MPP1, FNDC3B, ROGDI, XPO1, LMO4, DUSP16, S100A8, RPS3A, KLHL21, MCM4, PRDM8, COL2A1, NBPF19, ITM2B, CCL3L3, WDR43, PIP4P2, DDX3Y, CLEC11A, POLE3, SNX9, PTGER2, ATP6V1B2, SINHCAF, AIP, RPS28, ARFGAP3, CCL4, TANK, HSP90B1, SLC30A1, BCL2A1, CXXC1, GPX4, CKS2, DEFA4, MAPK6, KLF9, ATP8B4, RBM10, ATP6V1C1, GOLGB1, SPN, IPO7, MTF1, VCL, CCNG2, NT5C3A, SLC44A1, TRAF1, G0S2, RIT1, AK2, INHBA, DNAJB1, TMED5, YPEL3, PRAM1, UBTD2, PRNP, MMP19, SAP30, ACSL1, CSTB, PPDPF, RYBP, SLC11A2, JDP2, PEA15, RGS19, EIF4E, MLLT1, HBA2, FAM107B, PA2G4, TRIM28, NRIP3, MEGF9, C5AR1, SERPINB2, ERN1, ATP6V0D1, SYNJ2, DEDD2, ERLIN1, ACSL4, SAT1, RPLP0, C9orf72, LYST, NAMPT, HDHD5, TBC1D1, LYSET, SOWAHC, RNASE3, GNAI2, MT-CO1, NINJ1, AQP9, HPSE, MBOAT7, ELOVL7, CD93, MSL1, B4GALT5, ATP13A3, HMGN2, TXN, SPEN, HLA-A, SLC26A2, MKI67, PCNA, SPTBN1, RNF138, CDC42EP3, DNMT1, MLKL, SRSF5, RASSF1, MCL1, N4BP1, CCL4L2, PIM3, NXF1, CHKA, TBC1D7, MTMR14, ANP32B, TCERG1, EMP3, USPL1, DUSP6, BASP1, BSG, KCTD20, MT1X, SELENOK, TPM4, NKRF, EXOSC10, SLC17A5, PPP1R15B, ADISSP, KLF3, HSPB1, GCLM, KMO, TSPO, RASGRP2, YWHAZ, LITAF, MYB, JUND, WTAP, TOB1, HAUS2, EIF4G2, TRIM33, SOD2, CXCL2, PLIN2, NRIP1, SPHK1, TOB2, TET2, TAF1D, B3GNT5, SLAMF7, SMARCA2, DENND5A, TLNRD1, TMC8, NKG7, PLAC8, AP2S1, NOB1, PPP1R15A, SPSB1, MS4A7, CYP1B1, TNIP1, CSGALNACT2, RABGEF1, MT-ND4, SMIM3, CD63, DUSP5, PIM2, PNRC2, GPI, UTP11, PTGS2, AREG, CNN2, PGLYRP1, PNRC1, LIF, MCM7, CDKN1A, MAP3K8, ACOD1, PEBP1, GLG1, ZNF267, PER1, MAPK14, FKBP5, ITGB1, IL1B, CD52, TUBB, CYCS, H3-3B, RAB3D, EIF1, TOP1, BAZ1A, RPSA, CXCL3, PNPLA8, ACAP1, DDIT4, EIF5B, CLEC4E, NFE2, RPL18, PTCD3, LUC7L2, MSANTD3, FCER1G, CORO1A, CD53, POMP, ANXA11, VIM, MT-ATP6, SLC75A1, IL1A, EIF2AK1, MT-CYB, SF1, LHFPL2, SLC25A36, ARID1A, NFKBIZ, TNFAIP8, PHF3, CSK, DOK3, SNU13, MKNK2, PIP4K2A, ELANE, B2M, BIRC3, PLAUR, MARCKSL1, ZEB2, FRAT2, RNF149, PDE4B, CLCF1, ECE1, TNF, RAPGEF2, CTDNEP1, CFLAR, FNDC3A, NOP56, IRAK2, NLRP3, SLC7A5, CCND3, ZMYM4, STMN1, THBS1, NOTCH2, BCL3, FTL, MGAM, KLF6, MT-ND6, RB1CC1, CTSS, HLA-DRA, ANXA5, MAX, UCP2, ZBTB11, KYNU, MT-ND1, PILRA, MAFB, MID1IP1, CD55, F3, CDCA7, NDRG1, FLT1, ABHD5, ITGAX, PFKFB3, CLEC7A, CEBPA, LGALS3, HMOX1, SLF2, CCRL2, MTHFD2L, NFKB1, MT-ND3, TNFAIP3, UBE2D1, SRGN, KHSRP, NUFIP2, CCL20, ANTXR2, PPP1CC, CREM, DDX5, PSIP1, TNFRSF1B, GCH1, MAZ, BIRC2, SESN2, CCL3, HRH2, NFKBIA, BTG1, ZNF768, LAMB3, SSRP1, RNF114, STING1, TNFAIP6, ACSL5, SH3BP5, IVNS1ABP, IKZF1, MT1G, CXCL1, MIS18BP1, CACYBP, ARL6IP4, LCN2, SLC2A3, HIVEP2, NUP50, CXCL16, CXCL5, PMAIP1, CNTRL, RXRA, CPVL, ATP1A1, HCST, ERBIN, UBA52, RAB1A, TFAM, BICD2, TXNRD1, KANK1, CHST15, EDN1, KDM6B, EIF3B, STX4, ICAM1, NABP1, GSTO1, EAF1, ABCA1, FNIP2, MAP2K3, GLA, IL6, STOM, AZU1, TPT1, ACTN4, EIF2A, TRMT5, GADD45A, NUMB, INSIG1, RETN, ELL2, HLA-C, DRAM1, ZC3H12C, LTF, FOSL1, SIVA1, PRTN3, HLA-DRB5, HCAR2, RNF166, IL10, BID, PLD1, ARL8B, RPF1, MT-ND2, ABL2, HMGN1, CGAS, TNFSF14, QKI, RPL18A, IL1RN, ZFAND2A, GNL3, IER3, HAS1, VAMP7, SAMSN1, TXNIP, CTSG, B4GALT1, SIGLEC14, TJP2, ZFP36L2, CHST7, GOLGA7, NT5C, ZMIZ1, SIPA1L1, FCN1, MARCKS, YWHAH, TOPBP1, ANXA2, IFNGR2, MPO, GRK2, KDM3A, PHLDA1, MELTF, DSE, DUSP1, FCGR2A, ARHGAP30, CTSL, REL, SETD2, CEBPB, CCL7, SGPP2, DSTYK, TOP2B, LPXN, CD83, TMCC3, PNP, MT2A, COPS3, IL6R, STXBP2, CD44, FGD2, ZFYVE16, ATP1B3, PHACTR2
